Paper: PMC12183209
Source: Rummagene, which extracts columns of genes from supplementary tables. Genes are given as human symbols even where the study used another organism, and not in the table's order.

Column: Table_1.docx-0-Gene
Genes (7): SLC3A2, SLC40A1, NRAS, TFRC, MAP1LC3A, GAPDH, FTH1

Column: Table_1.docx-1-Gene_Symbol
Genes (127): ALOX5, GJA1, ACSF2, LAMP2, ANO6, FURIN, ALDH3A2, CGAS, SLC40A1, CDCA3, PARP8, PARP9, HRAS, ATG13, FAR1, SIRT2, LGMN, MGST1, CDH1, ATF3, FADS2, JUN, SLC16A1, SLC3A2, BCAT2, SNX5, ACVR1B, PGD, ZFP36, LPCAT3, DUOX2, BEX1, GSK3B, ATG7, SAT1, HSPB1, NQO1, CTSB, MS4A15, NCOA4, MAPK3, DPEP1, TLR4, TFRC, SREBF2, HIF1A, CYB5R1, PIEZO1, NFE2L2, PLIN2, LCN2, PPARD, PRDX1, ACADSB, FABP4, PTPN6, TNFAIP3, PRDX6, PARP12, TGFB1, GCH1, MAP1LC3A, NR1D1, FZD7, PARP14, TGFBR1, TIMP1, USP11, CP, ELOVL5, RB1, SOCS1, ZEB1, PARP3, DDR2, DECR1, GCLC, TYRO3, P4HB, ADAM23, MAP3K11, PTPN18, GDF15, IDH1, AR, CAMKK2, BACH1, SESN2, CD82, TRIM26, EGR1, RRM2, CAV1, MAP3K14, KIF20A, TSC1, NRAS, HMOX1, RELA, PARP10, TRIM46, PROK2, NT5DC2, CREB5, STAT3, WIPI2, FTH1, BID, NUPR1, CYBB, IDO1, SREBF1, WWTR1, NEDD4L, NOX4, TMSB4X, SLC7A11, HCAR1, PARP4, SLC1A5, ACOT1, TRIM21, MICU1, SRSF9, CD44, ASAH2, MFN2
